Source: Rummagene, which extracts columns of genes from supplementary tables. Genes are given as human symbols even where the study used another organism, and not in the table's order.

Genes (52): ACLY, ACTB, ACTN1, ACTN4, ADH5, ALDOA, ANXA1, ANXA2, ANXA6, CALR, CAND1, CAP1, CKAP4, COPA, COPB1, COPB2, EEF1A1, EEF1G, EEF2, EIF3A, FAS, FHL1, FLNA, FLNB, FLNC, GANAB, GFPT1, HK1, HNRNPK, HNRNPU, HSPA5, HSPA9, IFIT2, KIF5B, KPNB1, LDHA, MYH9, MYOF, P4HB, PDIA6, PLEC, PPIA, PRKDC, SND1, SPAG1, SPTBN1, STAT1, STIP1, TGM2, TKT, TLN1, UBA1
Column: 41467_2021_24178_MOESM3_ESM.xlsx-48h_Post_Infection-Unnamed_1; 41467_2021_24178_MOESM3_ESM.xlsx-Time_Course_Comparison-Unnamed_1
Caption: slightly diminished at 96 hpi compared to 48 hpi (Fig. 4a and Supplementary Data **1**)  Supplementary Data 1

Genes (796): AARS1, ABCE1, ABCF1, ACACA, ACADVL, ACAT1, ACE, ACLY, ACO1, ACOT7, ACSL1, ACSL3, ACTA1, ACTA2, ACTB, ACTBL2, ACTN1, ACTN4, ACTR1A, ACTR2, ACTR3B, ADSS2, AFG3L2, AGPS, AHCY, AHCYL2, AHNAK, AIFM1, AIMP2, AJM1, AKR1A1, AKR1B1, ALB, ALDH18A1, ALDH1A1, ALDH1L2, ALDH2, ALDH7A1, ALDH9A1, ALDOA, ALDOC, AMER2, AMPD2, ANK3, ANKEF1, ANKFY1, ANKRD30A, ANPEP, ANXA1, ANXA11, ANXA2, ANXA4, ANXA5, ANXA6, AP1B1, AP1G1, AP2A1, AP2A2, AP2B1, APEX1, ARCN1, ARF4, ARHGDIA, ARHGEF1, ARL1, ARPC1B, ARPC2, ASAH1, ASH1L, ASNS, ASPH, ASS1, ATIC, ATL3, ATP1A1, ATP2A2, ATP2A3, ATP2B1, ATP2B4, ATP5F1A, ATP5F1B, ATP6V1A, ATP6V1B1, ATP6V1B2, ATP8B1, BAIAP2, BDP1, BICD1, CAD, CALD1, CALR, CALU, CAMK2D, CAND1, CANX, CAP1, CAP2, CAPN1, CAPN2, CAPNS1, CAPZA1, CAPZB, CARS1, CAV1, CAVIN1, CBR1, CBR3, CCT2, CCT4, CCT5, CCT6A, CCT7, CCT8, CD59, CDC37, CEMIP, CEP350, CEP68, CFAP45, CFL1, CFL2, CHD2, CHD3, CHD4, CHST14, CKAP4, CLIC1, CLIC4, CLIC5, CLPTM1, CLTC, CLTCL1, CNBP, CNN2, CNP, CNTLN, COBL, COL12A1, COL18A1, COL1A1, COL1A2, COL2A1, COL6A1, COL6A3, COLGALT1, COMT, COPA, COPB1, COPB2, COPG1, CORO1B, CORO1C, CPNE1, CPT1A, CS, CSDE1, CSE1L, CSNK2A1, CSPP1, CSRP1, CTNNA1, CTNND1, CTPS1, CTSB, CTSD, CXXC1, CYB5R3, CYCS, CYFIP1, CYFIP2, DARS1, DBN1, DCTN1, DDB1, DDOST, DDX1, DDX17, DDX39A, DDX39B, DDX3X, DDX3Y, DDX5, DDX6, DHCR7, DHX15, DHX9, DIAPH1, DKC1, DLD, DLG1, DMD, DNAJA1, DNAJC13, DNM1L, DNM2, DPP3, DPP4, DPYSL2, DPYSL3, DRG2, DSTN, DYNC1H1, DYNC1I2, DYNC1LI1, EBNA1BP2, ECHS1, ECPAS, ECT2, EEA1, EEF1A1, EEF1A2, EEF1B2, EEF1D, EEF1G, EFTUD2, EHD1, EHD2, EIF2S1, EIF2S3, EIF3A, EIF3B, EIF3CL, EIF3D, EIF3E, EIF3G, EIF3H, EIF3L, EIF3M, EIF4A1, EIF4A2, EIF4A3, EIF4G1, EIF5, EIF5A2, EIF5B, ELAVL1, ELOA, ENAH, ENO2, ENO3, EPPK1, EPRS1, ERP44, ESD, ESYT1, ETF1, ETFB, EZR, FAP, FASN, FERMT2, FH, FHL1, FHL2, FKBP10, FKBP4, FLII, FLNA, FLNB, FLNC, FNDC1, FSCN1, FSIP2, FXR1, G6PD, GAPDH, GART, GBA1, GBE1, GBP2, GCN1, GDI1, GDI2, GFPT1, GFPT2, GIGYF1, GLB1, GLG1, GLS, GLUD1, GLUD2, GMPS, GNA11, GNAI2, GNB1, GOT2, GPATCH8, GPI, GRHPR, GSN, GSPT2, GSTM3, GSTO1, GSTP1, HACD3, HADHA, HAUS1, HDAC1, HDAC2, HEXB, HIP1, HK1, HLA-A, HLA-B, HLA-C, HM13, HNRNPA1, HNRNPA1L2, HNRNPA2B1, HNRNPD, HNRNPF, HNRNPH1, HNRNPK, HNRNPL, HNRNPM, HNRNPR, HNRNPU, HNRNPUL2, HOXC11, HSD17B10, HSD17B4, HSP90AA1, HSP90AB1, HSP90B1, HSPA1B, HSPA1L, HSPA4, HSPA4L, HSPA6, HSPA8, HSPA9, HSPB1, HSPD1, HSPH1, HUWE1, HYOU1, IARS1, IDE, IDH1, IDH2, IDH3A, IFIT1, IFIT2, IFIT3, ILK, IMPDH2, IPO5, IPO7, IPO8, IPO9, ISG15, ITGA2, ITGA4, ITGB1, ITIH1, ITPR2, KARS1, KIF13B, KIF5B, KPNA4, KPNB1, KRT1, KRT10, KRT14, KRT16, KRT17, KRT18, KRT19, KRT2, KRT31, KRT5, KRT6A, KRT81, KRT83, KRT85, KRT86, KRT9, KTN1, LAMB1, LAP3, LARS1, LASP1, LDHA, LDHAL6A, LDHAL6B, LDHB, LDHC, LGALS1, LIMS2, LMAN1, LMNA, LONP1, LPP, LRP1, LRPPRC, LRRC47, LRRC59, LTA4H, MACF1, MAGI2, MAP3K5, MAPK1, MAST4, MATR3, MBOAT7, MCCC1, MCM2, MCM3, MCM6, MDH2, ME1, MED12L, MIF, MLEC, MMS19, MOV10, MRPS22, MSN, MT1G, MT1X, MT2A, MTHFD1, MVP, MX1, MYH10, MYH11, MYH14, MYH2, MYH9, MYL12B, MYL6, MYLK, MYO1C, MYO6, MYO9A, MYOF, NAA15, NAMPT, NANS, NAP1L1, NARS1, NASP, NAV3, NCKAP1, NCLN, NDUFS1, NEBL, NES, NFKB2, NIBAN1, NIBAN2, NIN, NME1, NME2, NNMT, NNT, NOMO2, NONO, NPEPPS, NPM1, NSF, NT5C2, NUCLEOLIN, NUMA1, NUP107, NUP133, OAT, OGDH, OLA1, OPA1, OSBP, OTUB1, P3H1, P4HA1, P4HA2, P4HB, PA2G4, PABPC1, PABPC3, PABPC4, PADI2, PADI4, PAFAH1B1, PAICS, PALLD, PAPSS1, PAPSS2, PC, PCBP1, PCBP2, PCDHGC5, PCK2, PCNA, PDCD6IP, PDE5A, PDIA3, PDIA4, PDIA6, PDLIM5, PDLIM7, PDXK, PEBP1, PFAS, PFKL, PFKM, PFKP, PFN1, PGAM1, PGAM4, PGAP6, PGD, PGK1, PGM1, PGM2, PGM3, PHB1, PHF20L1, PHGDH, PITRM1, PKLR, PKM, PLAA, PLBD2, PLEC, PLIN3, PLOD1, PLOD2, PLOD3, PLP2, PLS1, PML, POLR2B, POLR3A, POR, POTEE, PPIA, PPIB, PPM1G, PPP1CA, PPP1CB, PPP1CC, PPP1R12A, PPP2CA, PPP2R1A, PRDX1, PRDX4, PRDX6, PREP, PRKCSH, PRKDC, PRMT1, PRPF19, PRPF8, PRX, PSAT1, PSMA1, PSMA2, PSMA3, PSMA4, PSMA6, PSMA7, PSMA8, PSMB1, PSMB5, PSMC1, PSMC2, PSMC3, PSMC5, PSMC6, PSMD1, PSMD11, PSMD12, PSMD13, PSMD14, PSMD2, PSMD3, PSMD5, PTBP1, PTGES3, PTGR1, PTK7, PXN, PYGB, RAB1A, RAB2A, RAB3GAP2, RAB5A, RAB5C, RAC1, RACK1, RAI14, RAN, RAP1A, RAP1B, RAP1GDS1, RARS1, RBBP4, RBBP6, RBBP7, RCN1, RCN3, RECQL, RGL2, RHOA, RHOC, RHOG, RIGI, RINT1, RNF43, RNPEP, RO60, ROCK2, RP1L1, RPL10A, RPL10L, RPL11, RPL12, RPL13, RPL14, RPL15, RPL17, RPL18, RPL18A, RPL19, RPL21, RPL22, RPL23, RPL27A, RPL3, RPL4, RPL5, RPL6, RPL7A, RPLP0, RPN1, RPN2, RPS15A, RPS16, RPS2, RPS27, RPS27A, RPS3, RPS3A, RPS4X, RPS5, RPS6, RPS8, RPS9, RPSA2, RRBP1, RTCB, RTN4, RUVBL2, RYR2, S100A11, S100A6, SAE1, SAPCD2, SAR1A, SART1, SCAPER, SCN7A, SCRN1, SEC23A, SEC23B, SEC23IP, SEC24C, SEC24D, SEC31A, SEC61A1, SERPINB6, SERPINH1, SF3B3, SHMT2, SLC25A3, SLC25A5, SLC25A6, SLC39A14, SLC3A2, SND1, SNRNP200, SOD2, SPTAN1, SPTB, SPTBN1, SPTBN4, SQOR, SRCIN1, SRRM2, SSB, STAT1, STAT3, STIP1, STOM, STRAP, STT3A, STT3B, SURF4, SYDE2, SYNE2, TAGLN, TAGLN2, TALDO1, TARDBP, TARS1, TBCD, TBL2, TCF20, TCP1, TECR, TERT, TES, TFRC, TGFB1I1, THBS1, THY1, TKT, TLN1, TLN2, TM9SF2, TMED10, TMED2, TMED9, TNPO1, TNS3, TOMM70, TPI1, TPM1, TPM2, TPM3, TPM4, TPP2, TPR, TPT1, TRAP1, TRIM25, TRPM6, TSPO, TSSK1B, TTN, TUBA1A, TUBA4A, TUBA8, TUBB, TUBB1, TUBB2B, TUBB3, TUBB4B, TUBB6, TUFM, TXNDC5, TXNRD1, UAP1, UAP1L1, UBA1, UBA52, UBA6, UBC, UCHL1, UFL1, UGDH, UGGT1, UNC13A, UPF1, UQCRC1, USO1, USP5, USP9X, VAPA, VARS1, VAT1, VCAN, VCL, VCP, VDAC2, VIM, VPS35, WARS1, WDR1, WFS1, XPNPEP1, XPO1, XRCC5, XRCC6, YARS1, YBX1, YWHAB, YWHAE, YWHAG, YWHAH, YWHAQ, YWHAZ, ZNF443, ZNF469, ZNF641, ZYX
Column: 41467_2021_24178_MOESM4_ESM.xlsx-Host_Cell_Spectra_Counting-Unnamed_1
Caption: diminished at 96 hpi compared to 48 hpi (Fig. 4a and Supplementary Data 1, **2**)  Supplementary Data 2

Genes (176): AARS1, ACLY, ACTB, ACTN1, ACTN4, ACTR2, AHCY, ALDH1A1, ALDOA, ANPEP, ANXA1, ANXA2, ANXA5, ANXA6, ATP1A1, ATP2A2, ATP5F1A, ATP5F1B, CALD1, CALR, CAND1, CANX, CAP1, CAPN1, CAPN2, CCT2, CCT4, CCT5, CCT6A, CCT7, CCT8, CKAP4, CLIC1, CLIC4, CLTC, COPA, COPB1, COPB2, COPG1, CORO1C, CSE1L, CYB5R3, DDB1, DDX1, DHX15, DHX9, DPYSL2, DYNC1H1, EEF1A1, EEF1G, EHD2, EIF3A, EIF3B, EIF4A1, EIF4G1, EPRS1, EZR, FASN, FHL1, FLNA, FLNB, FLNC, FSCN1, GAPDH, GCN1, GDI2, GFPT1, GPI, GSN, GSTP1, HADHA, HK1, HNRNPK, HNRNPU, HSP90AA1, HSP90AB1, HSP90B1, HSPA1B, HSPA4, HSPA8, HSPA9, HSPB1, HSPD1, HSPH1, HYOU1, IARS1, IFIT1, IFIT2, IFIT3, IPO5, IPO7, KIF5B, KPNB1, KRT1, LAP3, LARS1, LDHA, LDHB, LRPPRC, MDH2, MSN, MVP, MX1, MYH10, MYH9, MYOF, NARS1, NPEPPS, OGDH, P4HB, PC, PDCD6IP, PDIA3, PDIA4, PDIA6, PFKP, PFN1, PGAM1, PGD, PGK1, PHGDH, PKM, PLEC, PPIA, PPIB, PPP2R1A, PRDX1, PRDX6, PRKCSH, PRKDC, PSMD1, PSMD2, PYGB, RACK1, RARS1, RPL15, RPL4, RPLP0, RPN1, RPS3, RPS3A, SEC23A, SEC31A, SERPINH1, SND1, SPTAN1, SPTBN1, SQOR, STAT1, STIP1, SURF4, TAGLN2, TARS1, TCP1, TKT, TLN1, TPI1, TUBA1A, TUBB, TUBB6, TXNRD1, UBA1, UCHL1, UPF1, VARS1, VCL, VCP, VIM, VPS35, WARS1, WDR1, XRCC5, YWHAB, YWHAE, YWHAQ, YWHAZ
Column: 41467_2021_24178_MOESM4_ESM.xlsx-48h_Post_Infection-Unnamed_1
Caption: diminished at 96 hpi compared to 48 hpi (Fig. 4a and Supplementary Data 1, **2**)  Supplementary Data 2

Genes (121): AARS1, ACE, ACLY, ACTB, ACTN1, ACTN4, AHCY, ALDH1A1, ALDOA, ANXA1, ANXA2, ANXA5, ANXA6, ATP1A1, ATP5F1A, ATP5F1B, CALR, CAND1, CANX, CAP1, CAPN2, CCT2, CCT4, CCT5, CCT6A, CCT7, CCT8, CKAP4, CLTC, COPA, COPG1, CSE1L, CYB5R3, DDB1, DHX9, DYNC1H1, EEF1A1, EEF1G, EIF4A1, ENO3, EPRS1, FASN, FKBP4, FLNA, FLNB, FLNC, FSCN1, GAPDH, GDI2, GFPT1, GOT2, GPI, GSN, GSTP1, HADHA, HNRNPU, HSP90AA1, HSP90AB1, HSP90B1, HSPA1B, HSPA4, HSPA8, HSPA9, HSPD1, HSPH1, IPO7, KPNB1, LARS1, LDHA, LDHB, LGALS1, LMNA, LRPPRC, MDH2, MSN, MYH10, MYH9, MYOF, NARS1, NPEPPS, P4HB, PADI4, PC, PDIA3, PDIA4, PDIA6, PGD, PGK1, PHGDH, PKM, PLEC, POR, PPIA, PRDX1, PRDX4, PRKDC, PSMD2, RACK1, RPL4, RPN1, SERPINH1, SND1, STIP1, TAGLN2, TARS1, TCP1, TKT, TLN1, TPI1, TUBA1A, TUBB6, UBA1, UCHL1, USO1, VARS1, VCL, VCP, VIM, WARS1, WDR1, YWHAQ
Column: 41467_2021_24178_MOESM4_ESM.xlsx-96h_Post_Infection-Unnamed_1
Caption: diminished at 96 hpi compared to 48 hpi (Fig. 4a and Supplementary Data 1, **2**)  Supplementary Data 2

Genes (177): AARS1, ACLY, ACTB, ACTN1, ACTN4, ACTR2, AHCY, ALDH1A1, ALDOA, ANPEP, ANXA1, ANXA2, ANXA5, ANXA6, ATP1A1, ATP2A2, ATP5F1A, ATP5F1B, CALD1, CALR, CAND1, CANX, CAP1, CAPN1, CAPN2, CCT2, CCT4, CCT5, CCT6A, CCT7, CCT8, CKAP4, CLIC1, CLIC4, CLTC, COPA, COPB1, COPB2, COPG1, CORO1C, CSE1L, CYB5R3, DDB1, DDX1, DHX15, DHX9, DPYSL2, DYNC1H1, EEF1A1, EEF1G, EHD2, EIF3A, EIF3B, EIF4A1, EIF4G1, EPRS1, EZR, FASN, FHL1, FLNA, FLNB, FLNC, FSCN1, GAPDH, GCN1, GDI2, GFPT1, GPI, GSN, GSTP1, HADHA, HK1, HNRNPK, HNRNPU, HSP90AA1, HSP90AB1, HSP90B1, HSPA1B, HSPA4, HSPA8, HSPA9, HSPB1, HSPD1, HSPH1, HYOU1, IARS1, IFIT1, IFIT2, IFIT3, IPO5, IPO7, KIF5B, KPNB1, KRT1, KRT10, LAP3, LARS1, LDHA, LDHB, LRPPRC, MDH2, MSN, MVP, MX1, MYH10, MYH9, MYOF, NARS1, NPEPPS, OGDH, P4HB, PC, PDCD6IP, PDIA3, PDIA4, PDIA6, PFKP, PFN1, PGAM1, PGD, PGK1, PHGDH, PKM, PLEC, PPIA, PPIB, PPP2R1A, PRDX1, PRDX6, PRKCSH, PRKDC, PSMD1, PSMD2, PYGB, RACK1, RARS1, RPL15, RPL4, RPLP0, RPN1, RPS3, RPS3A, SEC23A, SEC31A, SERPINH1, SND1, SPTAN1, SPTBN1, SQOR, STAT1, STIP1, SURF4, TAGLN2, TARS1, TCP1, TKT, TLN1, TPI1, TUBA1A, TUBB, TUBB6, TXNRD1, UBA1, UCHL1, UPF1, VARS1, VCL, VCP, VIM, VPS35, WARS1, WDR1, XRCC5, YWHAB, YWHAE, YWHAQ, YWHAZ
Column: 41467_2021_24178_MOESM4_ESM.xlsx-Time_Course_Comparison-Unnamed_1
Caption: diminished at 96 hpi compared to 48 hpi (Fig. 4a and Supplementary Data 1, **2**)  Supplementary Data 2

Paper: PMC8222335
